Gene lists read by software from the paper's tables and supplementary files (Rummagene). Names were converted to human gene symbols, whatever the organism studied; row order is not kept.

Genes (55): BDNF TOP1 SIGLEC6 BSG GATA1 FCER1A AGTRAP RDM1 PLAC8 HSPA5 LCN15 DDIT4 ITM2B IFI27 AKR1C1 OTUD5 MYC APOBEC3A PSAT1 ICAM4 SULT4A1 RGS2 SOS1 DHRS3 MCM5 RCAN1 HBB AHSP PLIN2 PRKACB GSTO1 OAZ1 TARS1 AFAP1L2 ANXA1 GADD45G MYL4 RSAD2 LIG1 GLRX LXN TMCC2 IFI27L2 CRYBA4 TRIM10 ACSM3 CD2 KLF1 ZBTB32 PARVB BLVRB CENPU PLXDC1 NUDT4 NCOA4
Column: mmc2.xlsx-Monocyte_Culture-Unnamed_22
Caption: unique expression profiles of alarmins (S100), chemokines, and interferon responsive genes (Figure 1F and **Table S1**)  Table S1. Cell counts and FindAllMarkers for scRNA-seq (CD14+, Culture, CD34+)

Genes (68): RUNX3 CCL1 GADD45G FCHSD2 MLLT3 BEX4 UNG C6orf141 NOLC1 RPS3 ITGA4 RPS4Y2 DNMT1 RPL12 PARP1 MSH6 RPS4Y1 MMP9 FAR2 RANBP1 HSP90AB1 NUCLEOLIN SH3BP5 VAMP8 IMPDH2 RCSD1 CCL2 TRIB2 LMO2 CCL4L1 MT1M SLC4A7 PSME2 LAIR1 CD79B TNFSF8 SYNGR1 RPL3 BEND5 RPL28 PRKDC NFKB1 PTPRCAP CDCA7 SNRPB CD69 GIMAP7 JAKMIP1 SPINK2 PLAC8 SH3KBP1 PSMB9 TMEM176B PHGDH RGS1 SSRP1 NPM3 MYC MPO HMGB1 CDK6 CCNG2 DST FMNL1 CENPX RPS18 ARAP2 IRF1
Column: mmc2.xlsx-Monocyte_Culture-Unnamed_26
Caption: unique expression profiles of alarmins (S100), chemokines, and interferon responsive genes (Figure 1F and **Table S1**)  Table S1. Cell counts and FindAllMarkers for scRNA-seq (CD14+, Culture, CD34+)

Genes (117): MSH6 CCNB1 SSRP1 RHAG MCM6 RPS3 LMNB1 CIT PLEKHA5 HOXA10 CENPW MYBL2 NUCLEOLIN H1-3 CCNF ATAD2 MED13L TAGAP CCL2 NCAPD2 TUBA1B CDC20 EIF4EBP1 H1-4 PRKDC CEP55 HSP90AB1 ASPM PHGDH APP RUNX3 HNRNPAB RRM1 CCNA2 FOXM1 DST PSAT1 BUB1 AURKB TMPO CENPX SNRPB USP1 ERCC6L NCAPG2 H3C15 MKI67 SOX4 EZR H1-5 INCENP MIF PARP1 MNDA ANPEP CLSPN EZH2 PKMYT1 TFEC RANBP1 FMNL1 GPR84 NUF2 CCL4L1 AGL MT-ND6 HIC1 ARHGEF39 DIAPH3 SPTBN1 DLGAP5 CDCA8 CCNB2 CD69 BARD1 CKAP5 SMC2 DDT NPM3 NOLC1 GPR35 PRR11 DNMT1 CST3 RPL3 RNASE6 KIF15 OLFM1 LBR KIFC1 IMPDH2 IRF8 CENPF LAIR1 H2AX ZFYVE16 H2AC20 CENPE CDCA3 CDCA2 CASP1 MPO CDKN3 PSMB9 KIF14 C1orf162 RAD21 CNTRL GMNN TUBB ATP6V0A2 HMGB1 TOP2A ATAD5 SH3BP5 ID2 BIRC5
Column: mmc2.xlsx-Monocyte_Culture-Unnamed_30
Caption: unique expression profiles of alarmins (S100), chemokines, and interferon responsive genes (Figure 1F and **Table S1**)  Table S1. Cell counts and FindAllMarkers for scRNA-seq (CD14+, Culture, CD34+)

Genes (236): TMEM140 MNMIP1 IRF1 ACSM3 MPP1 RFLNB INSIG1 RUNX1 POC1A MAPRE2 TESPA1 ATP1B1 PDZK1IP1 ATP6V0A1 CD2 S100A4 SRPX IFT57 PITPNM2 SH3BGRL3 PLPP2 TNFSF10 TARS1 OTUD5 GLIPR1 RAB27B STAC3 TST UPP1 CALM1 SAT1 AMD1 AQP3 PLA2G7 SPON1 ANGPTL4 ANXA1 CITED2 SQSTM1 NRGN PRTFDC1 DRC1 CD46 CFLAR ABLIM3 IFI27L2 NT5C3A MLLT3 FOSL2 OLFML2B NCF2 INKA1 DUSP26 TMEM40 ALOX5AP SLC22A17 GADD45A SMIM3 NCF4 TAGLN2 FAM89A ARID5B IFIT3 GUCY1B1 XAF1 LY6G6C HGD FCER1A MID1IP1 CD37 GALNT1 RAB33A PPBP LTC4S SCN2A HBG2 LYVE1 SLC40A1 TSPYL2 FKBP1B MYL4 EPB41L1 XRCC2 MIPEP PTGER4 DAB1 HSP90B1 BSG HACL1 PTGDR2 GATM PLK2 TGIF1 ARHGAP6 APOD SQLE NUDT4 PHLDA1 CLU ADGRE1 AIM2 OAZ1 GMFG MAD1L1 TREM2 PLAAT3 GNG11 NFKBIA GSTM3 RDH10 GJA1 F2R FAM120A SCAMP2 DEPP1 GCLM TMCC2 PVALB SNAP23 LMNA PLXNC1 EGLN3 GLIPR2 KLHDC2 PYGL GAL CCND3 H2AC6 CXCL2 NEXN SYNM HSBP1L1 OGN CREG1 NBL1 LRRFIP2 SMOX ZFP36 ISCA1 CMAS ECM1 BRI3 CISH TOP1 BST2 ITM2B EGFL7 HSPA5 PILRA SIGLEC6 ARHGAP18 HBB FPR3 P2RX1 TGFB1 MYLK ENDOD1 CD84 SDCBP LGALS3 RHOC G6PD PF4 NET1 CDKN1A S100A10 RARRES1 TBXAS1 MT-CO1 TESC LGMN RGS18 ARHGAP21 LMO2 CTSS S100A6 APOBEC3A FBLN2 RSRP1 CCL24 TSC22D1 ALDH1A2 PLEKHO1 MINDY1 CAVIN2 CYP51A1 CTTNBP2 DNM3 NFE2 IFIT1 TIMP1 CTSA MMD ARSF MYH9 EVA1B GPX4 CSTB ITGA2 DNASE2B GNAS GRAP2 PXDC1 SLC39A3 NT5M YPEL3 CD52 RIOK3 ISG20 FHL2 PTGER2 SLC11A1 MTURN SELL TSC22D3 BET1 UBA7 CD274 NCF1 SERPINE1 ATP6V0B WBP2 PRKACB MSMO1 IFI27 RASL10A KRT10 THBS1 CMTM7 DCSTAMP PPP1R35 RBM38 CTSK IFIT2 CNST PPP1R15A
Column: mmc2.xlsx-Monocyte_Culture-Unnamed_34
Caption: unique expression profiles of alarmins (S100), chemokines, and interferon responsive genes (Figure 1F and **Table S1**)  Table S1. Cell counts and FindAllMarkers for scRNA-seq (CD14+, Culture, CD34+)

Genes (349): CFP BAIAP2 ZNF793 WLS CSTA NDRG1 BATF3 AMER1 P2RY10 RGS1 TUBB CERS4 GPR137B CNIH2 PNRC1 NOXO1 SOX5 LCP1 CRYBG1 FAM241A ACKR3 GPR171 ANKRD24 SELENOM HIPK3 EBI3 INCA1 TBC1D4 CTSH MGLL CCR6 ECE1 IER3 MREG RIPK2 ATOX1 SERPINB9 CD86 TRAF3 UBE2QL1 IQGAP1 TYMP TMEM132C TMEM131L DPYSL2 HERPUD1 FGFR1 NFKB1 IL7R TMEM256 MAP3K14 ADCY10 ID2 TMEM119 MARCKSL1 ALCAM DHRS3 TIFAB SYNPO SMAP2 CYP2S1 HMGN3 KIF13A ABCD4 TSLP MCOLN3 NCR1 PLAAT4 CSRP2 CSTL1 ENTPD1 RAMP1 ENOX1 TENM2 FCRL3 PDZD2 MMP25 ANXA6 CDYL2 RAB9A CCR7 CPT1B MCOLN2 TES EVI2B LAYN ARHGAP22 VAV2 ADTRP HIVEP1 LAMC2 IFI30 RELT NFKBID CD83 GNAO1 TMEM138 ZBTB10 DOCK8 SRGAP1 NFKBIA SYNGR2 GALNT18 SLC15A3 CDH2 WARS1 TUBA1C TNFRSF11B RALA HPS3 CAPN11 TVP23A CXCL9 CLDN1 RPS2 RCSD1 FLT3 MARCKS GABBR1 C1QTNF1 STAT5A SDC3 ST8SIA4 PABPC5 VMO1 SCRN1 IGFBP2 BCL2 PVR TAMALIN RPL10 PHLDA1 TWIST2 SHTN1 CLDN16 HLA-DQA1 SWAP70 EHF RPS27L MED13L ZEB1 EEF1A1 CPVL GATD1 PAK6 TREML2 RPS7 CYB5A CKB RPL3 CYP7B1 PAQR7 PURG NRIP1 CCDC80 RPS4X RAB8B ANKRD1 PKD1 SESN3 CGAS SPATC1 KIF21A TMEM150C DNAI3 PPP2R2C RNF182 PSIP1 NCAM1 PLK2 CSF2RA EPSTI1 NRP2 DACT1 GPR183 ERCC6 VIM PDCD4 IGFBP5 TOX3 VAMP5 NSUN7 CST7 ANK3 IL1R2 CALCRL TRAF1 IFNGR1 PLCL1 PLEC FGFBP2 GALNT12 NEK6 RASSF4 ITM2C ITGA1 CCK IRF4 TXN IL4R SDK2 FAM124A KCNG1 ZNF581 UGCG CD40 SEMA7A FMNL3 TNNT2 ZBTB32 ICAM4 LAMP3 PLAU NUB1 FILIP1L NIBAN1 DIP2A ATP2B1 GCNT2 CXCL16 NCR3LG1 KHDRBS3 TNNI2 CALHM6 PSD SLC26A11 GPAM TM4SF5 ZFP36L1 ADORA2A PREX1 GADD45A CFLAR GZMM TMEM176A SOX4 RALGAPA2 DND1 RPS27A FGD2 DOK5 HR ECRG4 PRDX5 TCF7 CCDC50 PXYLP1 IRAK2 NFIB ETV3 ACHE SIAH2 CTSB DUSP10 CACNA2D1 ADAM8 YWHAQ GLS2 PRCP FOXN2 EAF2 TEX15 RASGEF1B PRAG1 REL CLNK BASP1 MIA RPS18 CEP350 CAPN8 MAL RASSF3 CD200 SYNE2 FDFT1 TUBA1A CD200R1L PDGFA SNN FBXO44 UBC PTPRF IL12B RTN2 IL15 CYTH1 FMNL1 SEC61B FGF9 ZBTB38 C1orf115 ENPP1 CCDC6 UCK1 TNFAIP8 BICDL2 HES4 CCL17 AKNA PIK3CG CD80 PLAAT3 DST IGSF8 FNBP1L SAMSN1 IL4I1 IZUMO4 PLA1A RAB30 EMP2 ZNF503 BCL2A1 SLAMF1 IL2RA NR4A3 VOPP1 ACTG1 RAMP2 EPB41L3 UCP2 KHDC3L RPS4Y1 GCGR ALDH8A1 CDK18 KLF6 PLEKHF1 MYADM GPR22 RFTN1 SH3KBP1 CXCR5 CDK14 FSCN1 TFEC SHISA8 ZPLD1 TSPAN33 DLL4 LUZP1 PSMB9 MLF1 TMEM176B IDO1 DSCAML1 JAML BTG1
Column: mmc2.xlsx-Monocyte_Culture-Unnamed_38
Caption: unique expression profiles of alarmins (S100), chemokines, and interferon responsive genes (Figure 1F and **Table S1**)  Table S1. Cell counts and FindAllMarkers for scRNA-seq (CD14+, Culture, CD34+)

Genes (347): LDHA OASL VMO1 CDKN1A CTSD CYP1B1 ZNF267 RHOU AHNAK CYP3A5 ZEB2 SGK1 CYBB RND3 ANXA5 CDC42EP3 TNS3 ZYX MGST1 IL7R PDLIM4 C3AR1 PELI3 IGF2R VSIG4 CD163 GPRIN3 IFIT1 LIPA NCF2 CPM S100A10 PLAUR S100A6 DDIT3 MMP9 ITGB2 CD109 COL6A2 CYP2S1 RIN2 OAS1 TRIM25 RTN4 CDA FYN NFKBIZ SIGLEC1 EMP1 LYZ PTGER4 GPR84 CYTH1 CCL2 CLEC5A MMP14 WARS1 IFIT2 ISG20 PRMT7 EMILIN2 SCN1B CYP27A1 CHI3L1 LGMN CD72 SMPD3 CKB SGTB SLAMF9 GPR183 BTG2 TFEC AKR1C1 GIMAP4 TUBA1C CHIT1 CSTB LTA4H SPI1 PKIB SMPDL3A NUPR1 PNRC1 VNN1 C1orf162 GSDME CLEC6A KYNU MGST3 NPC1 GCLC SERPINA1 DCN MSR1 TLR2 GNS PLAAT4 ID2 A2M MCEMP1 SNX10 CTSS NCF1 RIPK2 IDO1 CCR1 SDC2 TRPS1 LGALS3 CP ATP2B1 FLRT2 HK2 ACP5 LONRF3 ATP13A3 MX2 CAPG HSPA5 LAMB3 OPTN PYCARD MYO1E IFI6 RASSF8 EMP3 SLC11A1 EPB41L3 OAS2 GPNMB IGSF6 RNASE4 MSC CCDC80 TFEB HMOX1 PPARG MITF GADD45A ZFYVE19 ODAD3 TFRC RAB13 SLC2A5 CIMAP1B RALA EGR2 ARHGEF10L IER3 MX1 ANXA2 NT5DC2 SELENOM HLA-DQA1 UBC TREM1 RBM47 ATF3 ADA2 SDC3 FCAR C5AR1 ELL2 IRF8 NQO1 PGM3 AIF1 RILPL1 HVCN1 TM4SF19 ADAMTSL5 CD86 FABP4 MAG PSAP RNASE6 GK MT-ND4L ACOD1 PLAU CCL4L1 TCEA1 APOL2 PLOD2 TMEM51 DPYD HK3 PLEC ALDH3B1 IFIT3 NRP2 TBKBP1 NCF4 SIRPB2 PLIN2 HSD17B14 PLPP2 MDM2 HERC5 CFD GRN AIFM2 FOS TXNRD1 GPR34 FTH1 DDX60 KLHDC8B SCARB2 APLP2 LITAF CREM PCDHAC2 CYBA PRDX5 SPP1 SELENOP MT-ND1 TCEAL9 MRC1 ADM SLC7A7 CTSL CDH3 RDX CTSB SACK1G WFS1 LGALS3BP HMOX2 TGM2 DUSP6 HOMER3 PID1 MS4A7 CAST KLF4 CXCL3 VIM ENO3 FCGRT SLC26A11 LGALS1 CLEC12B SDCBP FTL G0S2 PLTP TKTL1 DAB2 ENTPD1 SORBS3 CST3 ZNF395 ZFYVE16 ISG15 P2RY6 MMP19 PRCP SERINC5 ANXA4 NDRG1 ITGAD LST1 LRP1 EPSTI1 FN1 SPSB1 CD53 SLC7A11 CASP1 CAMP IL2RA VCAN MNDA IFI44 SLC3A2 SOD2 ECM1 C3 ABCA1 EREG UCHL1 FGR DDX60L RCAN1 PLP2 FUCA1 MT-ND4 PHLDA2 CYTIP AOAH PSTPIP1 SLC15A3 DRC12 SLC39A8 COLEC12 CLEC7A ITGAM S100A11 MATK BAALC TRIB1 OSBPL8 LILRA6 IFI30 ARHGAP26 SIGLEC11 SLCO2B1 C19orf38 FOLR2 MT-ATP6 GCNT1 SLC7A8 SQSTM1 CTSC XG FCGR2A GLIPR2 PLA2G4C CSTA ATP6V0D2 MEIS3 CD14 LRRK2 ACSL1 CXCL16 TNFSF13 TNFRSF21 FBLIM1 LPL LCN2 MYOF PLD3 CD44 KLF6 RAB7B IRF7 TNFSF13B HS3ST1 EML4 TYMP CCL18 SRXN1 GPR137B CHCHD6
Column: mmc2.xlsx-Monocyte_Culture-Unnamed_42
Caption: unique expression profiles of alarmins (S100), chemokines, and interferon responsive genes (Figure 1F and **Table S1**)  Table S1. Cell counts and FindAllMarkers for scRNA-seq (CD14+, Culture, CD34+)

Genes (158): ATP8B4 ODC1 RPL10 GPR141 SLC30A2 ITK CPEB2 GALC DBI ATP6V0A2 LAMA4 ACSL4 HNRNPAB GPR65 LDB2 B3GNT5 DHDDS STMN1 CMA1 UAP1L1 ITGA4 POLR1F TCF15 TXNIP FCGR1A PRDM8 KLRB1 FCER1A PLIN2 DACH1 TIAM1 RNASE6 SLC8A1 CTNNBL1 PRSS57 PDLIM2 NSG1 SLC43A3 PAFAH2 CTTNBP2 CYFIP2 MCM7 RPL3 P2RY14 HPGD SCG2 EPX LILRA3 RPS4Y1 RGS1 TRIB2 CXCR4 SLC45A3 ZNF581 GATA2 TAGAP SLC38A8 KCNK5 ITM2A LMO4 DLL1 PCNX1 RASGRP4 SNCB PADI2 RAB44 HSP90AB1 IL33R LAX1 HMGB1 ITM2C GNPTAB PURG MS4A3 HGF RPS3 VIPR2 CLDN14 LGALS1 ZNF662 STX1B ALOX15 TFRC SERPINB6 IRF1 PSTPIP2 BCAM EEA1 TNFSF10 ALDH1A1 TMEM212 CHPT1 IMPDH2 NPM3 CYSLTR1 FCRL3 HDC ENPP3 ANXA4 MS4A2 H1-4 SAT2 HRH4 NICOL1 RRM1 CAVIN1 PMP22 STX3 TBC1D10C MT1M NTRK1 HOXA10 PCSK9 MCM4 SHCBP1L TTLL10 RCSD1 PSMB9 TTYH1 STAP1 H1-3 PLAT RHEX RPN1 TRAF3IP3 MED23 ANGPT2 RUNX1 FLNB CPA3 DPP4 PLD3 ETS1 FAR2 EMP3 LAIR1 NEDD9 PRNP VCAN GPR12 OGN IL3RA RGS2 RPS4X IL4R PRG3 TENT5A SLC25A41 MGAT3 GREM1 TMEM154 GM2A SRGN CNR2 TNFSF11 SCARA3 SLC4A1 AP1S3
Column: mmc2.xlsx-Monocyte_Culture-Unnamed_46
Caption: unique expression profiles of alarmins (S100), chemokines, and interferon responsive genes (Figure 1F and **Table S1**)  Table S1. Cell counts and FindAllMarkers for scRNA-seq (CD14+, Culture, CD34+)

Genes (540): TET2 MTCH2 SPTY2D1 ARHGEF17 ARHGAP4 DIAPH1 RCAN3 GCNT1 RBBP6 DDX5 GLTP ARRB2 ATP6V0B SAMSN1 NAMPT ENTPD4 SLC16A3 AP1S2 PDE5A PSAP SH2B3 IFFO2 PLD3 MEF2D GBA1 MEFV WDFY3 MGST1 MT1E LST1 CREBBP FOSL2 VASP COX8A UNC93B1 NDE1 ANKRD26 HGF NFIL3 HSPA5 EPHB3 EIF3A RHOB LBR ANXA1 MYO1F FCGR1A SEMA4A CLN8 SPI1 PLCB2 FRY ACSL4 CPED1 VAMP2 MNDA LY96 SHKBP1 ADD3 PADI2 ZEB2 DOCK10 SAMTOR SLC15A3 PLEC CARS1 YTHDF3 ZDHHC1 CAVIN3 OLFM1 USP3 ITGB2 S100A8 EIF5 SSH1 BRCA1 CAMP FAR1 YWHAZ POFUT4 GNS BAZ2B RGL2 KLF11 TAX1BP1 LYST CSF1R EAF2 RNF41 LIMK2 NAPSA ARHGAP42 LDHA CCNL1 TESC NXPE3 TNFAIP3 ACP3 ZFP30 WIPF2 LDLR LAMTOR4 RALGAPA2 CITED2 APLP2 SIPA1L1 TPM1 OSM KIF1C CKAP4 ANXA5 NRM NCOA4 ITGB7 DPP9 KCND1 MTMR3 PNPLA8 TLN1 SLC19A2 GNL1 PRKACA HERC1 MMP25 CSF2RA CAMK1 CARD9 TMEM154 BHLHE40 RBM47 P2RY2 DOP1B ARL4A ADGRG3 ATOSB GSDME SEC22A C19orf38 DEDD2 PILRA BRD2 MYH9 ACTR3 ZC2HC1A ATAD2B FCHSD1 EMP3 SH2B2 HIPK1 PTAFR PIK3R1 ZNF484 MT-ND2 CAST TRAF4 VCAN TOM1 MYOF LENG8 STX1B S100A9 FES ITGB1BP2 BAIAP2 ELL2 LRRK2 CFP IVNS1ABP ENTPD1 PRAM1 MBD3 MGAM ZMAT1 GRN VPS8 ELK3 IQGAP1 PCF11 OSTM1 TNFRSF21 ADAM15 GAB2 FAS MT-ATP6 SPATS2L LONRF3 MID1IP1 CHSY1 PIK3CG GALNT10 LAPTM5 PYGL ITGAM FAM91A1 MYO5A ADA2 CDC42EP3 PPT1 CTSA FPR3 LRCH4 GLRB TYK2 AHNAK SPAG1 APOBR PTK2 MT1M ARHGAP26 GPR141 GSTP1 TRERF1 SERPINB8 COX7A1 SYK CTSW SH3KBP1 MICAL1 MAFG ADCY7 ARMCX4 ANXA11 MAPKAPK2 DMXL2 CEP350 PITPNM1 ANKRD13D KIF16B CTSB RNH1 RIOK3 ADAM8 SIRPB2 SYNJ1 RPGR S100A2 ACTB MYO9B CTSK AKR1C1 NET1 MTMR9 DOCK8 RAPGEF2 SGPL1 S100P SERTAD2 USP24 UPP1 CSGALNACT2 ALDH3B1 CD52 ALDH2 IFIT3 TES SLC8A1 GLIPR2 TRIB1 FGD6 BIN2 MOSPD2 ATP6V0D1 TPM4 TBC1D24 PER2 BRI3 RRAS SUN1 NEDD9 CEBPD PI4K2A MYO1G RENBP PLA2G7 G6PD EMILIN2 SCML1 TMEM107 RP2 DPYSL2 IGSF6 MAP3K2 CSTA CD1D FOXO3 LDLRAD3 PTPRC CAGE1 ICAM3 CCDC88B CAPN2 FNDC3B PLP2 GALNT3 PFN1 FCER1G DHRS4 NOTCH2 ABHD17C GPR84 LEPROT HNRNPU KAT2B HEXB STXBP2 HEXIM1 TFPI2 GPSM3 SLCO3A1 CRAT MVP CYBA RDH5 ARG2 ITGAV TNFSF13 SLC66A1 H6PD TLR4 RASA2 SREBF1 SLC8B1 SKI FN1 NT5DC2 RFX3 ASAP1 TSPO CAMSAP2 VPS13C KEL CBX6 NINJ1 IGF2R GDAP2 MYH14 MCEMP1 SERPINB1 RNF130 ASL PPM1M ITGAL CATSPERG CYBB ZFHX3 TMEM38A BMX EAF1 ACTR2 RNASE2 S100A12 S100A4 CSTB PGAP6 ATP1B3 MITF LFNG BLVRA PPP1R18 JDP2 PDE8A PSMA7 TBC1D2 CAP1 JAK1 RGS19 CD151 MCM5 TMED10 RNASE6 PSTPIP1 ANXA3 MED13L SLC18B1 ZBTB6 NABP1 MAT2A CORO1A FOXN2 SYVN1 CLIP1 SNX10 MFAP3 MT-ND4 RXRA NSD2 ATP9A ANXA6 CGRRF1 NACC2 VCL RRP12 OAZ1 ANXA2 PGBD4 AOPEP CATIP LCP1 JARID2 PLXNB2 LRRC25 MAN2B2 PDLIM2 SBF1 ZBTB47 LYZ PLCB1 CD300C MEGF9 SOAT1 VIPR1 ACSL1 ANKRD9 NFE2 IRF5 ATP6V0A1 DNASE1L1 VAT1 MFSD1 ZBTB43 CRACR2B S100A6 APAF1 POU2F2 VWA5A MX2 RFC3 HIPK3 SEC61A1 FCRL5 SREK1 FGR PRDX5 MAPK8IP3 KCNQ1 ATM HOXA7 RHOBTB2 KLF6 SDC2 SLC11A1 AGO4 AGTRAP JAML AOAH POLE ZNF217 SESN2 GIMAP4 KCNAB2 ZBTB7B B3GNT8 EGR2 ATG9A EHD4 SIGLEC9 ZDHHC7 ARHGEF10L GFOD1 CD63 MTMR10 MT-ND4L PRMT2IP NBEAL2 SNX21 PLEK LPCAT2 ZYX EMB MT-ND3 MIDN NCAM1 TCIRG1 GAPDH RELT ALOX5AP SLC30A1 PGD CFL1 TPM3 MAP4K4 WDR83OS SFPQ CAPG CD44 ZFYVE16 TKT BCL2L15 HPSE SDCCAG8 MECOM DBNL NQO2 DPEP2 TM6SF1 CDKL3 LRRC8B PDE4B ARSA ERN1 CD164 NAIP HIF1A NHLRC3 PRKD3 DHRS9 PSTPIP2 MS4A6A S100A11 PTPN6 SLC7A11 UTRN TFEC RNF144B PARP10 SUCO C17orf107 ANXA4 ABCA5 XBP1 PROK2 INPP5A PNPLA6 ASAH1 LACTB NOD1 PYCARD PLEKHO2 TTC13 NCF2 PPP1R9B PAPSS2 TMEM131 STK17A FLNA MRPL23 VSIR DENND2A STAC3 RAB27A
Column: mmc2.xlsx-CD34-Unnamed_2
Caption: unique expression profiles of alarmins (S100), chemokines, and interferon responsive genes (Figure 1F and **Table S1**)  Table S1. Cell counts and FindAllMarkers for scRNA-seq (CD14+, Culture, CD34+)

Genes (241): GPX4 AQP3 RRM2B UROD RNASEH2A UPP1 SPTA1 KIF16B ANXA4 AIRE XK RPL3 PRKCB HNRNPAB ADGRG1 ZBTB21 RASSF3 UNG HMBS ZNF521 CENPM PDCD10 FLI1 CDK6 RELT ATAD2B PRKDC PC ANK1 KLF1 KCNH2 ZNF800 NUCLEOLIN EFCAB8 OSBPL10 MYO1G AHSP IL37 RCAN1 DLK1 MT-CO3 MAT2A CDKN1B GLRX MEIS1 DYNLT2 CD82 GSTO1 CHAF1A ARL10 HDAC7 TRIM10 RAN GLCCI1 CD47 NT5M DUSP14 ARMCX2 NFE2 LGALS3BP SYNGR1 IL6ST RPL27A RFESD LAT DOCK10 PLXNB2 CANX NEGR1 SIRPB2 ALDH1A1 FAM91A1 H1-3 PNPLA6 SH3D19 P2RX1 KTN1 SYNJ1 ABCA5 WDR26 PLIN3 TPR MCM3 INPP4B FADS2 RPLP0 EIF3A TRIM29 MECOM DCTPP1 PDE3A GATA2 NECAB1 RHAG C1QBP UBL3 MCM4 LRRC75A USP24 CTNNBL1 SLC40A1 CLU SNX5 EEF1A1 PLAT HMGA1 MCM6 MYL4 HYAL3 ATP6V0A2 CDKN2C AGO4 MT-ATP8 SLC14A1 CD320 BLVRA CD40LG PAPSS1 PRC1 YPEL4 ATAD5 MT-CO1 AIRIM TAF1D TMEM131L PLEKHH3 CFAP70 CSF1 CEP290 HSP90AB1 SLC39A3 GCNT4 RNASE1 FRAT2 MYH10 NFE2L2 MYO9B OGN CDH13 NOLC1 PKLR ITM2A KCNN4 ZBTB16 ENG ZDHHC3 GPR22 BLVRB HBG2 DNAJB4 GDF11 ATG9A TSSK4 NOVA1 MT-ND3 SCN2A EXOSC7 LMO2 ZNF154 ZDHHC21 RACK1 ATM MCM2 AMD1 ANKRD28 CA1 ZNF16 FDXR EEF1B2 NBEAL2 DENND4A RPL7A RALGAPA2 SAMD9 FKBP4 STX1B HMGN5 RPS4X KCNA3 RPS5 TSPAN32 TRIB2 GAL COXFA4 RPL32 ZNF462 ABCB1 PDCD4 GABARAPL1 SESN1 DHRS4 HBB SLC66A3 RRP12 FADS3 GPR174 ITGB3BP TRPC6 PRSS57 ALOX15 GNL1 LRRC75B GATA1 GLRB VCL RWDD4 TFRC PEAK1 CDKL2 WIPF1 NDFIP1 NPM3 RDM1 KMT2C NID1 ACMSD TSPYL4 SUZ12 RPS18 RGS16 LXN HSBP1 MCM10 DIAPH2 EPOR GALNT3 TTC23L FUOM SLC39A8 GFI1B RPL10A TNFRSF14 SUSD6 CCDC34 SLC38A8 CLSPN PRNP RPL12 RANBP1 MLLT11 PRG3
Column: mmc2.xlsx-CD34-Unnamed_6
Caption: unique expression profiles of alarmins (S100), chemokines, and interferon responsive genes (Figure 1F and **Table S1**)  Table S1. Cell counts and FindAllMarkers for scRNA-seq (CD14+, Culture, CD34+)

Genes (562): CYBB NFIL3 ZNF180 RGL2 TKT STXBP2 CSAD CD151 MCEMP1 PNPLA6 VIM TNRC6B YWHAZ TRAF1 SGK3 PID1 LPXN VWA3B RIN2 VWA5A SAMSN1 DEDD2 RGS19 LGALS3 EREG DAPK1 HGF ACSS2 ACSL4 RNASE1 LFNG MYO1F PDE4A RTN2 MX1 MS4A6A DIAPH2 SERINC5 MFSD1 PLEC PRRG4 TUT7 ATP2B1 HFE CLCN5 SPAG1 IER3 GPR162 LILRA2 FGR EGR1 AKR1C1 ITGAV MARCKS KCNAB2 RNASE4 CLN8 VEGFA NEDD9 RGS1 ZDHHC1 LRP1 GRN ITM2B ZFP36 MAP4K4 PLA2G7 ARG2 MID2 B2M ELL2 C9orf72 OLR1 CGRRF1 CSTA STX3 PRCP RGL1 DPYSL2 EVI2B ANXA3 HBS1L UBC PLP2 FCAR CRIP2 GLIPR1 JAK1 CD163 SLC2A3 BAZ2B TRIM23 VCAN NOTCH1 ELK3 CTSL NR4A3 PLEK NCF2 AREG OGFRL1 PDLIM5 SAMD9L CSGALNACT2 RAP2B ZFP36L1 PLBD1 GNS PADI2 SCML1 FBXO30 CCL4L1 RASSF3 ANXA6 EEPD1 TLR2 GAB2 SLC8A1 CD83 LRRK2 MID1IP1 VSIR ITIH5 CFD MAG WDR83OS S100A6 ARL4C SERPINB1 JMY LAPTM5 CARS1 PALLD ATF3 SEMA4A GADD45G HCK FUT7 SAMHD1 PSME2 SLC7A7 BCL2L11 ISG20 FTL TOM1 GSTP1 DNAJA1 MX2 MAML2 KIF16B HEXB BIN2 DBNL LGALS3BP CHST2 S100P DNAJB1 USP30 SESN1 CBR1 MYO18A ETS2 CARD9 PPT1 ENTPD1 SCARB2 GLTP TGFBR1 JDP2 C17orf107 FNDC3B FOXO3 LDHA NAMPT PRDM1 TIPARP ELL ZEB2 CD14 RNH1 S100A2 DOP1A SPATA2L IPCEF1 PRDX5 CTSB ITGB7 PTPRC GPR183 GPR65 CFP MAML3 TGIF1 CAP1 NOD1 EFHB SH3BP5 TMEM120A ZNFX1 GSAP CLEC10A OAZ1 INSIG1 TYMP LGMN HK2 CAST NCOA4 GDPD1 FKBP15 TAGLN2 TCIRG1 SLC9A9 TENT5A ZNF267 SLC15A2 KBTBD11 ITGB2 ANKRD9 TNFSF13 PSTPIP2 ARL10 CD48 CORO1A CLEC6A HMOX1 AGTRAP RIGI OSTM1 ALDH3B1 RNASE6 PILRA CATIP NR4A2 TAGAP S100A9 CLEC2B QPCT STAC3 HBEGF ICAM3 TSPYL2 CCR1 PRKCD BRI3 ATP6V0B ACSL1 SGK1 FCGR1A FPR3 SERPINB8 SOAT1 NFKB1 C19orf38 CCNL1 GPR141 ADRB2 FOSL1 AOAH RENBP APLP2 KIF3B TPCN1 CIMAP1B HLA-DQA1 FOXN2 TLN1 PTAFR MT-ND2 EMILIN2 TNFAIP3 CTSS TSPO LTB4R AGO4 ZFC3H1 CAPN2 SLC15A3 LDLRAD3 PLAAT4 CRAT NCF1 ZNF14 ATP1B3 DIAPH1 GSDME TREM1 HPSE NR1D1 SESN2 PRKACA MEFV IGSF6 PTGER4 CSRNP1 TGFBI DHRS4 ADCY7 ABHD17C GLIPR2 IFI30 APOBR HPS3 SUCO SRXN1 CXCL2 NINJ1 ARRB2 DDIT3 ITGAM TBC1D8 GABARAPL1 USP3 LAMTOR4 SGMS1 MTMR3 APOBEC3A ADAM15 BACH1 ZNF471 PTGS2 LDLR BAIAP2 VASP ARF6 BHLHE40 RHOU CTSA S100A8 FES ANXA2 KLF10 ARL5B TIMP1 GIMAP4 P2RY2 PRMT2IP MAP3K8 CST3 SERPINA1 NPC2 TYROBP CYRIA NLRP1 CCDC88B KLF7 G6PD ST8SIA4 CXXC5 CEBPD TIAM1 S100A11 TRIB1 TLR1 VPS13C LY96 GPCPD1 TOP6BL LRRC25 RNF41 CPVL CSF1R ALDH2 DOCK8 SLC18B1 S100A12 ACTR2 TNFRSF21 NET1 PAPSS2 G0S2 BAMBI SLC35F6 IFI6 FN1 FOSB UPP1 ASL PLEKHO2 TPST2 KLF6 ATXN1 SIRPB2 MITF SOD2 GNA13 SAT1 STAT1 SDC2 EMP3 PLAUR ATP13A3 UAP1L1 CD52 BCL6 CTSK ANXA4 MMP25 WFS1 CCSER1 FAS ASAH1 MTMR9 CAMP ANXA1 ISG15 IFIT2 ABCA1 MAFG ZNF703 IFNGR1 SLC11A1 CYTIP PGAP6 LMNA SIGLEC9 ADA2 CATSPERG ARHGEF10L SGPL1 TYK2 SIPA1L1 CD74 NQO2 PLIN2 RNF144B EHD4 SNX24 TPM3 SPATA6 LYST SYK TBC1D24 MXI1 SSH1 NCAM1 SPI1 IGSF8 EGR2 NFKBIA GPSM3 CD44 GADD45B STX11 PPP1R15A UBL3 NECAP1 BCL2A1 CLIP1 PSAP ZFYVE16 PLEKHO1 LOXHD1 EIF5 ANXA5 FRY SLC8B1 ZYX JARID2 FLNA LST1 CASP1 FTH1 CD86 ZNF528 EPSTI1 CBX6 SLC16A3 IRF5 PDE4B PSTPIP1 BLVRA H6PD CSTB SLC7A11 PNPLA8 BTG1 TLR4 TPM4 S100A4 TBC1D9 MTCH2 IL4R CPM DUSP6 PECR SERTAD3 NDRG1 IGF2R ZBTB43 RGS2 BASP1 ARSA ANXA11 TFEC OSM JAML SH2B2 FOSL2 ACP3 MARVELD2 HIP1 DYNC2H1 EAF1 RNF130 DSEL AHNAK IL1RN DYNLT2 DOK2 SKI IVNS1ABP CAMTA2 KLF12 SERPINB2 VAV3 PLEKHG2 DMXL2 IFNGR2 IFI27L1 SOX6 GPRIN3 BAG3 IQGAP1 PYGL PGD ZFHX3 ARHGAP42 AIRE RSPH9 RIPK2 CSF3R RRAS MBD3 AMN1 KLF4 RBM47 TRIB3 AP1S2 FGD2 RASGEF1B NACC2 NUPR1 MVP IL1B LRRC8B MGAM CDKN1A B3GNT8 JAG1 ITGB1BP2 CCDC174 LCP1 CACNA1F LACTB ZSWIM6 TNFSF13B FGL2 WDR45B CYBA MAFF APOBEC3G
Column: mmc2.xlsx-CD34-Unnamed_10
Caption: unique expression profiles of alarmins (S100), chemokines, and interferon responsive genes (Figure 1F and **Table S1**)  Table S1. Cell counts and FindAllMarkers for scRNA-seq (CD14+, Culture, CD34+)

Genes (260): MIER3 EEF1B2 RGS2 USP51 RNF24 GRIK1 CEP290 TNS1 ZNF704 RPS7 HOPX ANGPT1 RPS2 SCN9A JAKMIP1 TSPYL5 IFIT1 DNAJA1 TUBA1A HEMGN PTPRC ZNF165 PIP CHST7 P2RY14 RPS4X TCEAL7 BST1 GIMAP7 ZC3H6 BEX1 SOX6 TAL2 NCOA7 SPINK2 SCML4 SYPL1 HOXA10 CLIC2 TMEM107 ABCB1 GPR22 PARP11 FOSB ZDBF2 FGFR1OP2 APOA1 GIPC2 MT-ND1 FLT3LG NPM3 EEF1A1 PBX1 NFIA HOXA7 S100A1 PRMT9 SLC22A17 EIF4A2 CISH ZNF107 ZNF503 TMOD1 MEIS1 WDR27 DNAJB4 HVCN1 TTC13 GPR183 VWA3B RILPL1 H2AC8 ZC3HC1 MMP28 OLFML2A FOS SH3BP5 SH3YL1 DENND2B C20orf96 LBH ADORA2A TNFRSF21 PGBD4 APEX1 ZBTB20 UCHL1 DCHS1 SORBS1 MAST4 KCNA6 CTDSP2 TCAF1 WDR5B GDPD1 OSBPL10 MROH8 SH3RF2 CDKL2 FAM3B TULP3 SOX4 IFIT5 CTSH TRPC6 TCEAL5 GLIPR1 CD81 MAML3 MCL1 CD48 TNIK CLU CRACR2B MAFF ITM2C MT-ND6 PPM1N GRAMD1C GCNT4 ZBTB43 BEX2 HSPB1 HTR1F FAT4 ATP8B4 IRF9 KIF1C CEP350 MICU3 CTHRC1 SUSD6 CNN3 RPL18 LDB2 CARMIL1 ZNF471 PLSCR4 NSG1 LRCH2 SPIN4 ARL5B RTP4 KCNK17 RPL28 LAMA4 ZDHHC21 PATJ RPS23 IRF1 RAB37 MLLT3 TPD52L1 APOE ATP1B1 MSRB3 IGSF8 CD164 ABLIM1 SPAG4 PDLIM2 GPR68 NHSL2 DOCK3 DSC2 TGFBR1 PRKACB ACSM3 GRIN1 PBX4 COL6A2 ZFP36L2 RPS5 WIF1 CBX7 IFI27L1 B2M EGR1 PLAG1 SMOX NNAT SYTL2 SMARCA1 CFAP70 PARD6B RGL1 DSG2 BEX4 ITM2A CASC3 TRAF4 TMEM176B APOL2 PPP1R16B TMEM273 SSH1 MTMR9 TNFRSF6B NOTCH4 ZNF462 CNTRL SPTBN1 IFITM10 CAMTA2 GRID2 ZNF154 ZSCAN31 ZFP1 RBPMS CARF UBC ZNF521 HLF NOTCH1 EFHB RPL32 STAP1 TGFB2 ITM2B MAGI2 MCF2L DDX5 RGS1 TESPA1 CBLN2 HTR2A RPS18 MLF1 EHD2 ARMCX2 RPL10 ATF3 TLCD5 CCDC88A RPL12 NOVA1 RPL3 RACK1 GNAI1 CACNB4 SPOCK2 HES1 TNKS2 TRIM68 TTC24 YTHDC1 MECOM RPL10A OSCP1 HSP90AB1 SHANK3 RAB27B SELENOM PLAAT4 BEX3 STAC ENG DACH1 PDE3A FLNA
Column: mmc2.xlsx-CD34-Unnamed_14
Caption: unique expression profiles of alarmins (S100), chemokines, and interferon responsive genes (Figure 1F and **Table S1**)  Table S1. Cell counts and FindAllMarkers for scRNA-seq (CD14+, Culture, CD34+)

Genes (81): GDPD1 MCM6 TEKT2 SEC61B RNASE10 RPS12 NOLC1 RPS7 MGST1 CALR CRELD2 EIF3A SLC2A5 VAMP8 ALOX12 SYNGR1 MYC MS4A3 LRP3 PMP22 P4HB MGLL NPM3 CYB5D2 NKG7 GJC2 APEX1 IL18BP RPL12 CLEC11A PRTN3 PRSS57 C20orf96 MLEC CEBPE PURG RNF41 RPL32 PPIB NCOA4 ANPEP DENND2B RPL22L1 BEX3 MPO HYAL3 RPS23 PROM1 ATP9A CTSG RHEX ELANE AKR1B1 MANF IFIT5 CD33 CAV2 MT-CO2 TCEAL7 RPLP0 RPL3 RPL7A SIAE CAVIN1 RAN SLC25A5 RAB44 C1QBP RPL28 KLF11 MIF PDIA6 RPS5 DYNLT2 DCTPP1 AP5Z1 CLIC2 DUSP6 PPA1 EEF1B2 ZDHHC21
Column: mmc2.xlsx-CD34-Unnamed_18
Caption: unique expression profiles of alarmins (S100), chemokines, and interferon responsive genes (Figure 1F and **Table S1**)  Table S1. Cell counts and FindAllMarkers for scRNA-seq (CD14+, Culture, CD34+)

Genes (84): POFUT2 RHOBTB2 APOA1 NQO2 ALAS1 GPR84 ABTB1 CIMAP1B RPS7 ANXA5 NDUFB9 PALLD NCOA4 MT-ND2 MICAL1 RPLP0 TMEM156 PAPSS2 PLA2G6 MAN2B2 MPO ADD3 ZNF14 AP5Z1 UNC79 CSF2RA LAMTOR4 MGAM RPS23 POFUT1 RPL7A FKBP15 PLD4 AFF2 RBBP6 MT1E CHSY1 PRTN3 RNASE10 CD1D ARID4A AZU1 OSTM1 SLC16A3 RPL12 SIAE CD63 PXK MFSD1 PLEKHM1 SLC8A1 RNF24 SAMD9L CCDC88B VWA3B PDE5A IFNGR1 MITF ASAP1 ZNF484 NID1 MRPL23 RPL28 LEPROT HOMER3 SLC2A5 MGST1 SEC61B MT-ND4L ATPSCKMT SERPINB10 AKR1B1 EIF3A PYCARD RDH5 MRPL33 LYZ ZNF44 CAGE1 CSF3R RPLP1 PRKD3 TMT1B MBD3
Column: mmc2.xlsx-CD34-Unnamed_22
Caption: unique expression profiles of alarmins (S100), chemokines, and interferon responsive genes (Figure 1F and **Table S1**)  Table S1. Cell counts and FindAllMarkers for scRNA-seq (CD14+, Culture, CD34+)

Genes (144): PPIB OLFM1 CD1C WDFY4 ANXA2 TLR3 TNFSF13 UBE2S IL18BP PRKCD MT1M AKR1B1 DPYSL2 FGL2 FCER1A TIFAB FGD2 SDC2 REL MAP3K8 ITGB7 NEGR1 MAFG NICOL1 PPM1J WRN MYBL1 ZCCHC3 PPT1 HLA-DQA1 PKIB ANXA5 BIN1 C1orf162 MIF MYO1E LIX1 MT-CO3 PSMB8 HSPB1 CORO1A PTPN6 BASP1 TUBA1C TUBA1A TENT5A RDH5 CFL1 PID1 PLP2 GCNT1 ACTB GPR183 ENTPD1 PNOC CCND1 SLC25A5 RGS2 ADCY7 PSME2 HIC1 CARD9 LMNA AQP3 RGS10 SAMHD1 SCML1 NCALD LGALS1 CPVL ZDHHC21 S100A10 PPA1 TANGO6 FAM114A1 ACTR3 TAGLN2 SLAMF9 COTL1 CD74 SPI1 MVP CCDC50 ENHO CD2 SHTN1 AREG VAMP8 EMP3 ITGAL CD44 ELOVL7 LDHA IGFBP6 FAM167A NR4A2 FCGRT DDT NFKBIA RHOC PSMB9 ACTG1 SH3D19 TAMALIN UCP2 TNFSF8 ITGB2 TMED10 HVCN1 BATF3 CAPN2 MT-ND6 CALM1 MS4A6A RGS1 CLNK BAALC DISC1 CD63 CST3 CCDC88A PATJ POU2F2 DBI NGFR CSF2RA CD83 PDE4B UNC93B1 JAML FLT3 PLAC8 MRPL33 ACTN1 ARF6 CLEC10A IRF8 ABCD2 PPP1R16B TMC4 IL3RA CLEC2B TMEM229B APEX1
Column: mmc2.xlsx-CD34-Unnamed_26
Caption: unique expression profiles of alarmins (S100), chemokines, and interferon responsive genes (Figure 1F and **Table S1**)  Table S1. Cell counts and FindAllMarkers for scRNA-seq (CD14+, Culture, CD34+)

Genes (240): STXBP2 FAM111B BAG3 GTSE1 H2AC20 H1-3 BMX S100A8 OLFM1 DBF4B TYMS KLF12 MTCH2 MFSD1 EMC9 ADCY7 GBA1 CENPM PPT1 MYOF CDKN2C NDUFB9 CDC25C SUZ12 CLIP1 PDE5A LYZ S100A9 CALM3 NEIL3 ATP6V0B H2AJ ARHGAP19 PTPN6 MT1E MEFV HNRNPU ITPRIP MTMR9 MFHAS1 NEK2 HP1BP3 CTSB CD63 FANCI PYCARD CASC3 LDLRAD3 GAPDH IQGAP1 AGTRAP KIF15 BUB3 CDCA8 TMT1B SMC6 MRPL23 IRF5 ASAP1 SPAG5 LCP1 UNC93B1 ECT2 NCAPH2 MYBL2 MBD3 RAPH1 LMNB2 ARHGEF39 CAMK1 EGR2 APLP2 MT-ND3 LAMTOR4 TPM3 TACC3 CENPF RDH5 RFC3 GLTP PI4K2A NT5DC2 RAD51AP1 CIMAP1B LEPROT AREG ACTR2 KIF20A MS4A6A DIAPH1 PARPBP CAPN2 PLP2 SMARCA1 PLXNB2 SHKBP1 MYO1F FLVCR1 HFE SPATA6 DOCK8 MAN2B2 MT-ATP6 AP1S2 SPAG4 KIF2C CAPG GSTO1 SHCBP1 IGSF6 PLD3 ERCC6L F12 MGST1 RNASE2 CKAP2L CGRRF1 TKT CCNF KIF4A SH2B3 FOXM1 DBI PLK1 ATPSCKMT TMPO KLHL11 SERPINB1 TOP2A NLRP3 ANKRD9 TMCC2 CLEC6A MCM4 SLC8A1 SERPINB10 ANXA1 MICAL1 RRM2 HSBP1 CATIP NFE2 COX8A RNASE6 RARRES1 CAP1 ANXA5 KLF6 P2RY2 JPT1 MNDA AHNAK CIT TPM4 NCOA4 PLA2G7 PFN1 PRDX5 TBC1D24 MINDY1 FPR3 TPX2 CYB5R1 CCDC167 HMGB3 LST1 TMED10 ARSA ANKRD44 KIF18B HMMR CHPF CAVIN3 ZC3HC1 RRM1 MVP AZU1 CCDC112 EMP3 JARID2 MS4A4A CEP295 OAZ1 HGF EAF2 RGS19 ACTR3 PRKD3 PLEKHH3 CFL1 DYNC2I2 APOBEC3G ZEB2 DBNL PSMA7 PRG3 LAPTM5 ATAD2 VWA3B KPNA2 YWHAZ CSF2RA ADA2 SUCO ANP32E TET2 WDR83OS LBR RAD21 ASPM GNS COQ10B SERPINB8 CCNA2 RNF144B LIPT2 HSPA5 OSM ARMCX4 MYO1G MELK H1-4 STAC3 NSD2 MT1M MYBL1 CENPW ACSS2 ACTB MT-ND2 RPA3 TLR4 DBF4 H2AZ2 CORO1A PGD DPYSL2 KCNA3 CDK5RAP2 BRCA2
Column: mmc2.xlsx-CD34-Unnamed_30
Caption: unique expression profiles of alarmins (S100), chemokines, and interferon responsive genes (Figure 1F and **Table S1**)  Table S1. Cell counts and FindAllMarkers for scRNA-seq (CD14+, Culture, CD34+)

Paper: PMC10545484 (part 2 of 4)
